Paper: PMC7576129 (part 1 of 2)
Source: Rummagene, which extracts columns of genes from supplementary tables. Genes are given as human symbols even where the study used another organism, and not in the table's order.

Column: 41598_2020_74625_MOESM3_ESM.xlsx-Supp_Table_1-Unnamed_1
Caption: Supplementary Tables
Genes (229): TXN2, IDH3B, URM1, DCUN1D5, GPN2, EXOC7, ARL5A, ABTB1, ISOC2, STON1, DENND3, ACAT1, ZNF572, TMEM230, SLTM, NRDC, GSTK1, MAFB, OSGEPL1, SLC35B4, TKT, ALKBH5, CYP1B1, COPZ1, MPEG1, RBM39, EEF1A1, VPS37A, MRPL23, SMYD2, GRHPR, S100A1, L3HYPDH, FXR2, SPSB1, ELP5, CUL2, UBR5, EPB41L3, DAB2, VPS11, UBXN7, PHPT1, CXorf38, USP10, IQGAP3, ZAP70, ALG9, SUPV3L1, POLR2F, MED22, CFAP418, AFMID, SCP2, HMGCL, TMEM167A, TMEM218, GGH, LDAF1, PRDX3, ADH5, DDX56, RAC1, ANAPC7, SPRYD7, ALDH1A2, DNAJC25, FA2H, XPO1, GPX1, PTBP1, ESD, SENP5, DHTKD1, CLIP4, MED6, RAP1B, RRP12, COPS9, ARHGEF7, MICU2, CMC4, MRPL1, FABP6, CHCHD7, SYTL2, FABP3, HDDC3, RRAS, SURF2, VIM, CREB3L3, G6PD, GNA15, SSR2, WDR20, IL7, RBM45, THUMPD1, NFU1, SRSF12, HYPK, THG1L, CNOT9, UBE2B, PTTG1IP, TMED9, ENTPD8, CHPT1, RPL14, SERPINB1, ATF1, NIPAL2, FTL, FUNDC1, PTGR2, WBP4, GNL2, HADHA, TMC6, PPP1R13L, EXOC2, EBAG9, PSAP, GOLGA7, EPS8L1, GNB1L, PCMT1, UEVLD, KIN, COMMD2, SUMO3, DEF6, RTF1, COQ10B, FTH1, NUDT8, ALDH18A1, NECTIN2, SCCPDH, SAR1A, ZNF593, NOP53, STAG2, CSNK2A1, RNGTT, TMX2, GPX7, AFG2B, RAB11B, CD40, SAYSD1, IGF2, ABCB8, URAD, ABRAXAS1, RPL18A, SAP30, ZNF226, VTI1B, TMEM184B, SETD7, ITPKC, TMEM186, NFYC, COPS7A, COX16, COMMD3, PSMD4, IMPDH2, PSMC3, UMOD, LRRC45, PCTP, PLCXD1, CUTA, PFKFB4, C18orf32, PGAM1, MDH1, RPL22, PNP, TLR3, MX2, SRP14, DNAJB6, PRDX1, CNN2, PRKAG2, SQSTM1, MSN, TRAPPC6B, FBXL6, POP4, FICD, PRKAA1, REEP5, TACC3, DCAF11, SBDS, OAZ1, UBE2D1, EXOSC8, HSD3B2, ASPM, MGST2, ATP5MC1, CLDN10, MYLK, GTPBP1, HAMP, PLS3, NARS1, VHL, ALDH6A1, DHRS1, ALDH1A1, NATD1, ARPC1B, BUD23, GSTM1, LYPLA1, CTSB, RAB2A, CREG2, CD63, NKIRAS2, CCL4, CBR1

Column: 41598_2020_74625_MOESM3_ESM.xlsx-Supp_Table_2-Unnamed_5
Caption: Supplementary Tables
Genes (27): ATF1, ABTB1, ACY1, ALDH1A2, DDX56, ACAT1, G6PD, DAB2, ACTB, ABCB8, ESD, GOLGA7, CIB1, ADH5, CBR1, ARL5A, ELP5, NOP53, ALKBH5, ANXA2, ATRX, APOA1, ACTN1, GSTK1, ARHGEF7, RPL14, CAPZB

Column: 41598_2020_74625_MOESM3_ESM.xlsx-Supp_Table_2-Unnamed_6
Caption: Supplementary Tables
Genes (46): AFMID, OAZ1, ACAT1, COQ10B, EXOSC8, XPO1, CBR1, IGF2, ALDH18A1, CAPZB, ELP5, CDC5L, GSTK1, ALDH6A1, CNEP1R1, ALDH1A2, RPL18A, AKR7A3, CNIH4, ESD, COPB1, ACP6, CAP1, OPTN, EEF1A1, HMGCL, ACY1, DAB2, MAPK3, ANXA2, GPX1, APOA1, ATRX, ANAPC16, ACTN1, MSN, ELP6, BTF3, ADH5, ACTB, CSNK2A1, CYP1B1, CIB1, RPL14, DEGS1, ALDH1A1

Column: 41598_2020_74625_MOESM3_ESM.xlsx-Supp_Table_2-Unnamed_7
Caption: Supplementary Tables
Genes (60): CSNK2A1, CEP68, ADH5, CD40, HMGCL, CES1, ADCK2, ACTB, CD63, FA2H, DEGS1, FBL, ACP6, COX15, ATRX, APOA1, VPS11, ALDH18A1, CIB1, ARL5A, RAB11B, EEF2, NOP53, RPL22, IMMP1L, BTF3, DDX5, ELP6, AFMID, GSTM1, ALKBH5, ATP5MC1, DAB2, EXOSC8, MSN, HAGH, CBR1, MTO1, AKR7A3, GPX1, ARPC1B, ALDH1A2, COG2, ALDH6A1, ALDH1A1, ANXA2, CWC15, DHTKD1, GSTK1, COPZ1, CYP1B1, PRDX3, PDCD10, ACTN1, MAPK3, COL1A1, RPL18A, ANAPC7, ZNF593, CCL4

Column: 41598_2020_74625_MOESM3_ESM.xlsx-Supp_Table_2-Unnamed_8
Caption: Supplementary Tables
Genes (58): GPX1, ASPM, CYP1B1, RPL9, PDCD5, AKR7A3, LYPLA1, ACTB, URM1, NELFE, ALDH1A1, VPS11, MRPL1, CNN2, APOA1, NOP53, CTSB, MGST2, ATRX, GSTM1, PIH1D1, CD63, CD40, DDX5, CNEP1R1, ACY1, ADH5, ANXA2, ESD, OSGEPL1, ALDH18A1, CNIH4, COX15, GTPBP1, EXOSC8, GPX7, IMMP1L, FBL, MAPK3, HSD17B8, ALKBH5, AFMID, ALDH6A1, EPB41L3, EEF1A1, MSN, RPL14, ATF1, CES1, ALDH1A2, CUTA, CAP1, DHTKD1, RPL22, DAB2, ARL5A, COPB1, ARHGEF7

Column: 41598_2020_74625_MOESM3_ESM.xlsx-Supp_Table_2-Unnamed_9
Caption: Supplementary Tables
Genes (62): CNN2, ADCK2, DEGS1, GSTK1, HMGCL, MSN, HAMP, ALDH1A1, MCRS1, CYP1B1, FBL, COPZ1, COG2, HAGH, ATP5MC1, DHTKD1, RPS11, RPL9, ALDH1A2, OAZ1, EEF1A1, DDX56, EEF2, THG1L, CNIH4, ANXA2, ALKBH5, ATRX, CTSB, CBR1, CES1, ATF1, CUL2, ACTN1, COL1A1, ALDH18A1, GPX1, RPL18A, LYPLA1, CD63, APOA1, ENTPD8, ACY1, BTF3, COMMD3, RPL14, PTTG1IP, PTGES, FA2H, PRKAA1, MRPL1, PIH1D1, ANAPC16, ARPC1B, GTPBP1, ALDH6A1, EPHX1, G6PD, EIF1AD, NOP53, CD40, GOLGA7

Column: 41598_2020_74625_MOESM3_ESM.xlsx-Supp_Table_2-Unnamed_10
Caption: Supplementary Tables
Genes (73): MSN, CHPT1, RPL22, TPR, RPS11, ENTPD8, ALDH1A2, ARHGEF7, G6PD, NOP53, ADCK2, COG2, BTF3, EPHX1, PTGR2, HSD17B8, CES1, ATF1, ELP5, RPL18A, EEF2, CAP1, CEP68, MRPL1, COMMD3, ADH5, ARPC1B, ALDH6A1, EXOC7, APOA1, GGH, GPX7, MRPL33, ACY1, GSTM1, CD63, DEGS1, HAMP, COPB1, POP4, ASPM, ALDH1A1, ANAPC7, CUL2, MAPK3, BCL2L12, HAGH, GNL2, ESD, DDX5, ATRX, CNIH4, IDH3B, ATP5MC1, CNN2, RPL14, PHETA1, ANAPC16, MX2, CAPZB, PDCD10, PRKAG2, MGST2, THUMPD1, RTF1, SRP14, COL1A1, RAB2A, MTO1, ANXA2, CYP1B1, FA2H, GSTK1

Column: 41598_2020_74625_MOESM3_ESM.xlsx-Supp_Table_2-Unnamed_11
Caption: Supplementary Tables
Genes (70): CNEP1R1, ESD, ADH5, AFMID, DDX5, HMGCL, OPTN, ATF1, PGAM1, SRP14, PDCD5, ANAPC16, CEP68, CCL4, ANAPC7, ATP5MC1, DHTKD1, RPL22, APOA1, CD63, CNN2, GSTK1, MTO1, ASPM, URM1, CAPZB, SRP72, BCL9L, EEF2, DENND3, SAR1A, COQ10B, ENTPD8, FABP3, MALSU1, CTSB, CBR1, RPL18A, COMMD3, OSGEPL1, GPX1, ANXA2, MSN, SETD7, SCD, EXOSC8, ELP6, OAZ1, EIF1AD, RPL9, MRPS10, ALDH1A2, UBR5, MGST2, ATRX, G6PD, MAPK3, ADCK2, COX15, COPB1, ALDH6A1, NF2, ARPC1B, PTGES, MRPL33, COG2, ARL5A, MDH1, MCRS1, RCL1

Column: 41598_2020_74625_MOESM3_ESM.xlsx-Supp_Table_2-Unnamed_12
Caption: Supplementary Tables
Genes (70): OSGEPL1, DEGS1, SCD, FA2H, CD63, OAZ1, CEP68, G6PD, PDCD10, ARPC1B, PTGES, CCL4, ALDH6A1, NAT1, SRP72, DENND3, BCL9L, ALDH18A1, RPS11, MYBL1, GPX1, MSN, ATF1, ASPM, BTF3, HAGH, ATRX, ADH5, COPS7A, APOA1, COL1A1, CHPT1, GRHPR, GGH, GSTM1, NRDC, ALKBH5, THG1L, COPZ1, NOP53, ANAPC7, CNEP1R1, EXOSC8, AFMID, SEC13, PRDX1, IMMP1L, PRKAA1, GSTK1, CD40, MRPL1, COMMD3, CTSB, FABP3, SCP2, ATP5MC1, EPHX1, RPL14, HMGCL, SSR1, RPL22, TPR, GLB1, CES1, MRPS35, YWHAE, COPB1, UBE2B, RPL9, MRPS10

Column: 41598_2020_74625_MOESM3_ESM.xlsx-Supp_Table_2-Unnamed_13
Caption: Supplementary Tables
Genes (74): CCL4, ALDH18A1, EEF1A1, MRPS35, FABP3, DENND3, DAB2, OPTN, PABPC1, BTF3, ZC3H12A, EXOSC8, PDCD5, ATF1, SCP2, HAGH, SRP14, PTTG1IP, PRDX3, COPB1, CES1, CTSB, COX15, ASPM, HADHA, CDC5L, ANXA2, RPL9, MX2, CNIH4, IMPACT, CAP1, GSTM1, DEGS1, NECTIN2, GNPNAT1, G6PD, UBR5, SSR1, TMED10, BCL9L, PIH1D1, AKR7A3, MTERF3, NGLY1, CSNK2A1, RPS11, PRKAG2, MRPL23, ESD, DHTKD1, PDCD10, CIB1, NARS1, GPX1, CHPT1, SSR2, AFMID, IMMP1L, MGST2, APOA1, CYP1B1, PTGR2, MRPL33, ALDH6A1, ATRX, CUL2, UBE2B, SBDS, GGH, THUMPD1, CD40, NRDC, FBL

Column: 41598_2020_74625_MOESM3_ESM.xlsx-Supp_Table_2-Unnamed_14
Caption: Supplementary Tables
Genes (67): GLB1, CAPZB, DENND3, ALG9, TKT, ALDH1A1, CIB1, SRP72, TPR, RPL14, KIN, PFN2, PHETA1, ATP5MC1, PDCD5, OAZ1, EXOC2, MRPL1, PTGES, ALDH18A1, COG2, CUL2, GTPBP1, BTF3, POP4, PGAM1, DEGS1, THUMPD1, FA2H, COPZ1, CAP1, CD40, TMED9, MRPS10, SSR2, GPX1, ALKBH5, BCL9L, G6PD, MRRF, AKR7A3, NF2, EEF1A1, MGST2, SCP2, PABPC1, APOA1, CYP1B1, RPS11, CBR1, OPTN, HAGH, ANAPC16, EEF2, CDC5L, CNIH4, URM1, CTSB, SCD, HAMP, HSD17B8, GGH, CNEP1R1, RAB2A, OSGEPL1, PIH1D1, UBR5

Column: 41598_2020_74625_MOESM3_ESM.xlsx-Supp_Table_2-Unnamed_15
Caption: Supplementary Tables
Genes (67): DHTKD1, CES1, ANAPC7, PDCD10, CNIH4, CBR1, MRPS35, CDC5L, NOP53, PFKFB4, DEGS1, CIB1, RPL18A, IMMP1L, ANAPC16, UBR5, CEP68, PSMB7, CTSB, ALDH1A2, CAPZB, EXOC7, COL1A1, MRPL33, GRHPR, POP4, FTH1, SRP14, CINP, OAZ1, BUD23, GSTK1, COQ10B, GGH, PRKAA1, TRAPPC6B, EEF1A1, NARS1, GLB1, CD40, CSNK2A1, RCL1, ALDH1A1, GTPBP1, LYPLA1, OPTN, GNA15, G6PD, HMGCL, DAB2, CNN2, CYP1B1, ALDH18A1, EEF2, ATRX, SQSTM1, IMPACT, PIH1D1, EPB41L3, PNP, LSM10, CUL2, SCP2, SSR1, HAMP, SCD, BTF3

Column: 41598_2020_74625_MOESM3_ESM.xlsx-Supp_Table_2-Unnamed_16
Caption: Supplementary Tables
Genes (63): ALDH6A1, CINP, CFL2, DDX5, ALDH1A1, ESD, CIB1, EEF1A1, BCL9L, CDC5L, EXOC2, ALDH1A2, GOLGA7, HMGCL, MAPK3, PTTG1IP, VPS11, RCL1, VTI1B, SCP2, IMPA1, DCAF11, BTF3, MDH1, MRPS10, SNUPN, SSR2, GSTM1, CD63, RAB11B, PABPC1, FTH1, MRPL1, CBR1, COG2, PDCD10, PRDX1, MGST2, GPX1, FBLN5, RPL22, COX15, MRRF, PRKAA1, CES1, RPL14, COMMD2, POLR2F, ALG9, SRP72, ANAPC7, PSMC3, NOP53, FTL, EEF2, NGLY1, HADHA, DAB2, TMED10, ANXA2, COPB1, FA2H, CUL2

Column: 41598_2020_74625_MOESM3_ESM.xlsx-Supp_Table_2-Unnamed_17
Caption: Supplementary Tables
Genes (63): IMPDH2, HAGH, GPX7, COPZ1, RPL14, CDC5L, SQSTM1, COL1A1, PABPC1, SRP14, DCUN1D5, PDCD5, PRKAA1, FA2H, DENND3, FABP3, TMED9, CYP1B1, EXOC2, GOLGA7, COQ10B, PRDX3, GSTK1, HADHA, RPL18A, PGAM1, ALDH6A1, YWHAE, CAP1, POP4, ALKBH5, EXOC7, PSMC3, MTERF3, RAP1B, COMMD3, FTH1, MRPL1, RPL9, EEF2, CES1, PSMD4, GGH, PDCD10, CIB1, MGST2, NARS1, ANXA2, MSN, SBDS, NOP53, CNN2, HMGCL, APOA1, COMMD2, CFAP418, GPX1, PFKFB4, ALDH1A2, FTL, MRPS35, SSR1, CINP

Column: 41598_2020_74625_MOESM3_ESM.xlsx-Supp_Table_2-Unnamed_18
Caption: Supplementary Tables
Genes (64): ATP5MC1, MRPL33, RPS11, PNP, TPR, APOA1, MDH1, NFU1, SSR2, PFN2, MRRF, FTH1, SRP72, DEGS1, RCL1, CHPT1, PABPC1, CUTA, HSD17B8, ALDH6A1, MTO1, FTL, RPL18A, COMMD3, VPS11, CAPZB, RSL24D1, DNAJB6, EXOC7, PRDX1, DENND3, CLDN10, CAP1, THG1L, LYPLA1, EIF1AD, HAMP, FABP3, PRKAA1, GGH, CES1, SCP2, DDX5, ZC3H12A, ANAPC16, DHTKD1, PSMD9, CIB1, HMGCL, COPB1, PRKAG2, GLB1, COMMD2, RPL22, ALKBH5, CNEP1R1, PSMB7, COX15, COPS7A, COL1A1, GOLGA7, NRDC, PTTG1IP, GSTK1

Column: 41598_2020_74625_MOESM3_ESM.xlsx-Supp_Table_2-Unnamed_19
Caption: Supplementary Tables
Genes (66): FTL, CNN2, GSTK1, RPL22, GGH, SCP2, THUMPD1, CCL4, PHPT1, ENTPD8, SAR1A, DENND3, OSGEPL1, CINP, ANAPC16, COPS7A, LYPLA1, CHPT1, OPTN, SBDS, ZC3H12A, IDH3B, PRDX3, IMPA1, GOLGA7, PGAM1, GLB1, ALKBH5, DUSP7, CREB3L3, FBLN5, RMND5B, HMGCL, RPL9, COX15, DAB2, UBR5, CAPZB, GSTM1, VPS28, COX16, IMMP1L, ANAPC7, DHRS1, ALG9, PSMC3, COMMD3, SUMO1, RPL14, NDUFA1, COPZ1, FABP6, IMPACT, TOMM5, OAZ1, MRPS10, GPX1, NARS1, NAGA, PTGES, FTH1, TPR, ATF1, CNIH4, CYP1B1, ESD

Column: 41598_2020_74625_MOESM3_ESM.xlsx-Supp_Table_2-Unnamed_20
Caption: Supplementary Tables
Genes (68): RPL14, CUTA, ANAPC7, TPR, GRHPR, FA2H, HAMP, CNN2, SNUPN, NGLY1, URM1, COMMD2, OPTN, ATP5MC1, GOLGA7, IMPDH2, FTL, CD63, UBR5, MDH1, PSMD4, PNP, DEGS1, FTH1, GPX1, MRPL23, IMMP1L, HMGCL, PRKAA1, DHTKD1, DUSP7, THUMPD1, EBAG9, ANXA2, SUPV3L1, UBE2D1, ANAPC16, GGH, PDCD10, IL6R, EPHX1, RPL9, GLB1, CREB3L3, DDX56, COG2, CD40, VPS28, COX15, VPS37A, MGST2, MRPS35, PTTG1IP, TXN2, PABPC1, NOP53, MAPK3, PTGR2, CTSB, EPB41L3, RPS11, CINP, SBDS, COPS7A, RPL18A, DENND3, SCP2, NME1

Column: 41598_2020_74625_MOESM3_ESM.xlsx-Supp_Table_2-Unnamed_21
Caption: Supplementary Tables
Genes (68): CSNK2A1, SCD, PTTG1IP, DHTKD1, ANAPC7, COMMD2, ATRX, IMPDH2, PFKFB4, PRDX1, URAD, ESD, GPX1, CYP1B1, RPL18A, COPS7A, DAB2, PIH1D1, THG1L, CUL2, GLB1, RPL14, COMMD3, APOA1, CREB3L3, GOLGA7, SEC13, CEP68, COX15, IL21R, FTL, BUD23, SRSF12, ITPKC, ENTPD8, VPS11, GNA15, EXOC2, GGH, PNP, FA2H, EEF1A1, NDUFA1, PSMD9, MX2, PABPC1, COG2, CNOT9, OLA1, IMPACT, MRPL1, PGAM1, UBE2D1, RPL9, EPB41L3, SUMO1, GRHPR, RPS11, COL1A1, RPL22, VTI1B, MRRF, ANXA2, PTGES, RAB11B, NME1, HADHA, IMMP1L

Column: 41598_2020_74625_MOESM3_ESM.xlsx-Supp_Table_2-Unnamed_22
Caption: Supplementary Tables
Genes (65): HAGH, NECTIN2, SNUPN, EXOC2, PDCD10, DDX5, PFKFB4, COL1A1, RAP1B, DEGS1, CFL2, COMMD3, THUMPD1, IL7, SCP2, ESD, CES1, POLR2F, XPO1, PRKAA1, YWHAE, EXOC7, EXOSC8, COX16, RPL18A, PSMB7, EPB41L3, MRPL23, OLA1, CYP1B1, SLC25A12, GSTK1, GGH, PGAM1, HADHA, MAPK3, IGF2, CWC15, PRDX3, RMND5B, PNP, COPS7A, APOA1, FTH1, GOLGA7, ZC3H12A, MRPL33, OPTN, EPHX1, COMMD2, ANXA2, MDH1, COQ10B, SUPV3L1, RPS11, VPS28, CREB3L3, GLB1, CSNK2A1, NARS1, RPL22, BCL9L, EEF2, ATF1, RAB2A

Column: 41598_2020_74625_MOESM3_ESM.xlsx-Supp_Table_2-Unnamed_23
Caption: Supplementary Tables
Genes (63): RPL14, RSL24D1, HAGH, VTI1B, FABP3, BTF3, VPS11, SRP14, PHETA1, SCD, APOA1, URAD, PRKAA1, URM1, GOLGA7, POP4, G6PD, IL6R, PSMC3, FXR2, IL21R, ENTPD8, ZNF593, CSNK2A1, ESD, EXOSC8, FBLN5, ATP5MC1, PNP, IMPDH2, CWC15, RPL22, DENND3, SNUPN, GLB1, PIH1D1, GSTM1, CLDN10, HSD17B8, CIB1, RPL9, SUMO1, RAB11B, ATF1, CTSB, PRKAG2, SCP2, MRPS10, COMMD3, PABPC1, MGST2, DNAJB6, DDX5, DDX10, PGAM1, BUD23, EEF1A1, COX15, PSAP, COQ10B, YWHAE, HMGCL, EXOC2

Column: 41598_2020_74625_MOESM3_ESM.xlsx-Supp_Table_2-Unnamed_24
Caption: Supplementary Tables
Genes (63): EEF1A1, COPB1, MRPL23, PNP, GOLGA7, PSAP, RPL18A, RPL14, ATP5MC1, EXOSC8, HMGCL, IL7, PTBP1, RPS11, SRP72, SRP14, PRKAG2, RAB2A, IGF2, PRDX1, DDX5, EIF1AD, VPS28, HAGH, FBLN5, FABP6, MAFB, MRPS35, ILF3, IMMP1L, CREB3L3, CDC5L, NME1, NOP53, CWC15, CYP1B1, PRDX3, PSMB7, G6PD, GPX1, EXOC7, SQSTM1, PTTG1IP, PTGES, BUD23, OLA1, COX15, TKT, IMPA1, FABP3, CUL2, ZC3H12A, ATRX, EEF2, PSMD4, HSD17B8, COQ10B, CNEP1R1, PRKAA1, EPHX1, XPO1, ARHGAP17, PDCD10

Column: 41598_2020_74625_MOESM3_ESM.xlsx-Supp_Table_2-Unnamed_25
Caption: Supplementary Tables
Genes (60): GOLGA7, EPHX1, FUNDC1, FABP6, MSN, FBL, CREB3L3, ZNF593, CNIH4, PGAM1, MX2, NOP53, CHPT1, IDH3B, DDX56, MRRF, FTH1, DDX10, TPR, RAB11B, SRSF7, HSD17B8, RSL24D1, FABP3, COX15, ZC3H12A, CNOT9, PRDX3, LYPLA1, RPL18A, RBM39, PTGR2, EPB41L3, PSAP, PRDX1, PSMD9, ABRAXAS1, RPL14, RPL22, ARHGEF7, PRKAA1, CSNK2A1, BCL9L, GPX7, COPZ1, PRKAG2, ATRX, IGF2, CNN2, EEF2, ESD, PTTG1IP, PSMB7, SRP72, DCAF11, RPL9, PSMC3, PRPSAP1, CYP1B1, IMPDH2

Column: 41598_2020_74625_MOESM3_ESM.xlsx-Supp_Table_2-Unnamed_26
Caption: Supplementary Tables
Genes (61): RPL14, CWC15, BCL9L, GLB1, BTF3, EXOC2, OPTN, CIB1, PSAP, RCL1, PHETA1, DCUN1D5, DHTKD1, PNP, RPL18A, RAC1, SQSTM1, IMPDH2, EPHX1, COX15, CSNK2A1, FBL, GSTK1, ARPC1B, SCD, COG2, OLA1, TRPM4, GRHPR, PGAM1, RPL22, IDH3B, MGST2, NAGA, FBLN5, ESD, CYP1B1, LYPLA1, RAB2A, SUMO1, RAP1B, FA2H, PRDX3, DDX10, PRKAG2, SSR1, CREB3L3, PSMB7, MAFB, GPX1, RAB11B, PSMC3, RPL9, RPS11, FABP6, DDX5, FTL, REXO2, MAPK3, CNN2, RMND5B

Column: 41598_2020_74625_MOESM3_ESM.xlsx-Supp_Table_2-Unnamed_27
Caption: Supplementary Tables
Genes (57): FABP3, MRPL23, PTTG1IP, UBR5, RSL24D1, CYP1B1, BTF3, PSMC3, ASPM, MAPK3, MX2, NOP53, SQSTM1, CINP, PCTP, TOMM5, DEGS1, NME1, LYPLA1, FBL, RAP1B, CTSB, RPL22, ABRAXAS1, RAB2A, RPL18A, PRKAA1, MRPL1, SUPV3L1, ESD, CSNK2A1, GPX1, PGAM1, EXOC7, DDX5, PNP, PSAP, HMGCL, SCP2, RPL14, RNGTT, CBR1, RPS11, FUNDC1, EEF1A1, RAC1, GNPDA1, MGST2, FBXL6, COL1A1, DDX56, COG2, GSTK1, SSR2, HAMP, SCD, NARS1

Column: 41598_2020_74625_MOESM3_ESM.xlsx-Supp_Table_2-Unnamed_28
Caption: Supplementary Tables
Genes (59): PABPC1, DHTKD1, SCD, HADHA, RAC1, CBR1, PSMB7, NAGA, URAD, SERPINB1, TPR, CYP1B1, GNL2, COPS7A, FBLN5, PNP, SUMO1, COL1A1, FBL, CDC5L, G6PD, FOXC1, FICD, CNOT9, GOLGA7, PRDX1, GPX1, PRKAG2, COMMD2, TXN2, RPL22, RAP1B, TKT, UBE2B, SETD7, GSTM1, VPS11, SYTL2, MRPL33, DAB2, DENND3, IMMP1L, PHETA1, RPL9, PTTG1IP, GLB1, DDX56, SAR1A, MDH1, DDX10, IGF2, PGAM1, MAPK3, OLA1, ATF1, MSN, RPL18A, DEGS1, RPL14

Column: 41598_2020_74625_MOESM3_ESM.xlsx-Supp_Table_2-Unnamed_29
Caption: Supplementary Tables
Genes (54): PSAP, RPS11, SQSTM1, GGH, GRHPR, SUPV3L1, MGST2, ZC3H12A, IL6R, MX2, VPS28, CDC5L, RAP1B, FTH1, SCP2, DESI1, TMED10, RPL22, PSMC3, HSD17B8, RPL14, SERPINB1, EEF1A1, SUMO1, COX15, UBE2D1, COMMD3, GSTK1, PTGES, URAD, UBE2B, NOP53, GOLGA7, MRPS10, ELP5, G6PD, DDX5, MDH1, SLC25A12, HADHA, ATP5MC1, RPL18A, PNP, SRP14, PCTP, GNPDA1, FOXC1, FUNDC1, SBDS, CES1, DEGS1, DHTKD1, PGAM1, RPL9

Column: 41598_2020_74625_MOESM3_ESM.xlsx-Supp_Table_2-Unnamed_30
Caption: Supplementary Tables
Genes (52): RPL22, GOLGA7, ILF3, PNP, COX16, USP10, RAB11B, NARS1, ALG9, GLB1, SEC13, MGST2, MRPS35, DHTKD1, UBR5, CES1, ELP6, COPS9, RSL24D1, PRDX1, SNUPN, UBE2D1, SAR1A, PSMB7, RPS11, DDX56, VTI1B, TLR3, COPS7A, VPS28, FUNDC1, HMGCL, RPL9, ATRX, NOP53, SUPV3L1, RPL18A, PRKAA1, HSD3B2, SERPINB1, PTTG1IP, DEGS1, GPX1, COPB1, DENND3, HAGH, TMC6, CHPT1, SRP14, FTL, SCD, TOMM5

Column: 41598_2020_74625_MOESM3_ESM.xlsx-Supp_Table_2-Unnamed_31
Caption: Supplementary Tables
Genes (50): TMC6, G6PD, PRDX1, RPS11, IMPACT, PGAM1, BCL2L12, USP19, GGH, TPR, USP10, PSAP, CYP1B1, SRP72, IMMP1L, RPL9, NARS1, SRP14, DHTKD1, HMGCL, RPL22, CHPT1, SCP2, COPZ1, ALG9, ENTPD8, HSD17B8, CIB1, MRRF, RAC1, SAR1A, SNUPN, ELP5, IDH3B, EEF1A1, GSTK1, PRKAG2, OPTN, SRSF12, UBR5, VTI1B, COX15, IGF2, XPO1, PSMC3, GNA15, RAB11B, GNPNAT1, UBE2B, GSTM1

Column: 41598_2020_74625_MOESM3_ESM.xlsx-Supp_Table_2-Unnamed_32
Caption: Supplementary Tables
Genes (51): MRPL23, NARS1, EEF1A1, RPS11, RAB2A, TMC6, COX15, GPX1, PSMB7, OPTN, PIH1D1, PSAP, EEF2, IMMP1L, DUSP7, GGH, IMPDH2, SLC25A12, IQGAP3, SCP2, GLB1, ELP6, CREB3L3, ILF3, SRSF7, RAB11B, ALG9, RAP1B, CIB1, GNPNAT1, USP19, PRKAA1, HADHA, RAC1, URAD, MGST2, PGAM1, YWHAE, VIM, EXOSC8, SS18, UBE2D1, DAB2, HMGCL, SQSTM1, BCL9L, XPO1, CINP, SEC13, SAR1A, IMPA1

Column: 41598_2020_74625_MOESM3_ESM.xlsx-Supp_Table_2-Unnamed_33
Caption: Supplementary Tables
Genes (49): MDH1, UBR5, VPS28, ABRAXAS1, EEF1A1, EXOC2, PRKAG2, TLR3, NME1, IMMP1L, PSMC3, RAP1B, CINP, HAGH, PRKAA1, PSMB7, IMPDH2, GOLGA7, VPS11, CTSB, COMMD2, CSNK2A1, SEC13, RPL14, MTERF3, SNUPN, RAC1, SAR1A, GRHPR, SRP14, GLB1, PNP, RPL9, VIM, SCCPDH, ENTPD8, LYPLA1, SCP2, LXN, DDX56, ZC3H12A, BTF3, PDCD10, GPX1, CNEP1R1, USP10, TKT, PTGES, SUPV3L1

Column: 41598_2020_74625_MOESM3_ESM.xlsx-Supp_Table_2-Unnamed_34
Caption: Supplementary Tables
Genes (52): IGF2, EEF2, USP10, TOP1, CFAP418, EIF1AD, SRP72, SNUPN, RPL22, VPS28, VPS11, PTGR2, PSMC3, FBL, ELP5, HMGCL, COMMD3, RAB11B, VPS37A, CUTA, EXOC7, SCP2, PRKAG2, DNAJB6, USP19, THG1L, PRKAA1, PTGES, COMMD2, RPL18A, SEC13, MCRS1, XPO1, IQGAP3, RPS11, OAZ1, GPX7, SERPINB1, GNA15, MGST2, MALSU1, PTTG1IP, PIH1D1, MX2, GTPBP1, RAP1B, CNEP1R1, RAC1, CTSB, EPHX1, NAGA, SQSTM1

Column: 41598_2020_74625_MOESM3_ESM.xlsx-Supp_Table_2-Unnamed_35
Caption: Supplementary Tables
Genes (47): PTTG1IP, SNUPN, COL1A1, SCD, RAB11B, MRRF, COPS9, CYP1B1, GNPNAT1, FABP3, RAC1, ELP6, LYPLA1, CAP1, SEC13, RSL24D1, COMMD3, FOXC1, IMPA1, ZC3H12A, SRSF7, SERPINB1, PTGR2, THUMPD1, EXOSC8, PRKAG2, SCCPDH, CUL2, HADHA, IMPDH2, SRP14, TRPM4, OSTC, USP19, GSTK1, NDUFA1, RPL22, MAPK3, COPS7A, NGLY1, COMMD2, RAP1B, PTGES, VPS28, VTI1B, ELP5, NAGA

Column: 41598_2020_74625_MOESM3_ESM.xlsx-Supp_Table_2-Unnamed_36
Caption: Supplementary Tables
Genes (46): ENTPD8, RAP1B, TMC6, SSR1, XPO1, SRP72, MED6, NGLY1, HADHA, EPB41L3, COQ10B, SLC25A12, OPTN, SCD, TXN2, COPS7A, LYPLA1, VPS28, MAPK3, OGFOD3, HAGH, DAB2, CAPZB, URM1, SRP14, CWC15, SERPINB1, SNUPN, MSN, GSTM1, RPL9, EIF1AD, RAB2A, ABRAXAS1, PTGES, ELP6, COMMD3, VPS37A, PTGR2, FABP6, NECTIN2, SCRN3, G6PD, COMMD2, PABPC1, SCP2

Column: 41598_2020_74625_MOESM3_ESM.xlsx-Supp_Table_2-Unnamed_37
Caption: Supplementary Tables
Genes (47): VPS37A, HAMP, PGAM1, PTGR2, SCP2, SLC35B4, DEGS1, NME1, SERPINB1, RPL14, PABPC1, MRPL1, EXOC2, ESD, PHETA1, SSR2, COX15, RPL22, CBR1, MTERF3, WBP4, SRP72, YWHAE, SCD, TMED10, RAB11B, COPS9, SRSF7, UBE2B, COMMD3, SCCPDH, ENTPD8, ZC3H12A, RPS11, ELP5, FBL, CYP1B1, EPHX1, NOP53, TLR3, MGST2, SRP14, HMGCL, URAD, COPS7A, MCRS1, PCTP

Column: 41598_2020_74625_MOESM3_ESM.xlsx-Supp_Table_2-Unnamed_38
Caption: Supplementary Tables
Genes (45): PIH1D1, PRDX1, OLA1, TLR3, TMC6, ESD, XPO1, BUD23, MX2, RPL18A, MTERF3, SSR1, NELFE, COQ10B, DCAF11, ELP6, SNUPN, VTI1B, COPS7A, SRP14, SYTL2, PGAM1, SCP2, ZNF593, SRP72, DENND3, CCL4, GNPNAT1, EXOSC8, SAR1A, FBLN5, SERPINB1, FA2H, IGF2, SCD, MKRN2, TXN2, RAB2A, SRSF7, FOXC1, CREB3L3, HMGCL, SCRN3, ZC3H12A, HSD17B8

Column: 41598_2020_74625_MOESM3_ESM.xlsx-Supp_Table_2-Unnamed_39
Caption: Supplementary Tables
Genes (38): COQ10B, ABRAXAS1, TXN2, ZC3H12A, NAGA, FTH1, UEVLD, IGF2, CSNK2A1, SRSF7, MX2, FA2H, PNP, PRDX3, ZAP70, CD40, NF2, SERPINB1, COX15, SSR2, DCUN1D5, IDH3B, SCP2, IL20RA, G6PD, SYTL2, OPTN, TMC6, RAC1, ENTPD8, GPX1, TMED10, SRP14, EEF1A1, SSR1, MRPL1, RPL22, MYBL1

Column: 41598_2020_74625_MOESM3_ESM.xlsx-Supp_Table_2-Unnamed_40
Caption: Supplementary Tables
Genes (42): MRPL33, PHETA1, SYTL2, PRKAG2, GGH, SRP72, ESD, IGF2, ZC3H12A, MYLK, SUMO1, TMED9, FBL, IL20RA, PSAP, CD63, GTPBP1, PGAM1, SEC13, RPL9, EEF2, PSMB7, RPL14, CREB3L3, TMC6, DDX10, NRDC, TLR3, UEVLD, PRDX1, SSR1, FTL, NGLY1, NDUFA1, CTSB, IL21R, SRP14, PRKAA1, COX15, TXN2, SSR2, FOXC1

Column: 41598_2020_74625_MOESM3_ESM.xlsx-Supp_Table_2-Unnamed_41
Caption: Supplementary Tables
Genes (39): NDUFA1, RPL18A, OPTN, SRSF7, RPL14, NOP53, ABRAXAS1, PSMC3, NF2, G6PD, UEVLD, GNPNAT1, RPS11, TMC6, PTTG1IP, CUL2, SLC25A12, TMED10, SYTL2, FBXL6, HBP1, PRDX3, DDX5, CDC5L, PRKAG2, MRPS10, OAZ1, GGH, CREB3L3, TMEM167A, FOXC1, PNP, EPB41L3, FA2H, IMPA1, IL21R, SSR2, CSNK2A1, IL6R

Column: 41598_2020_74625_MOESM3_ESM.xlsx-Supp_Table_2-Unnamed_42
Caption: Supplementary Tables
Genes (40): GOLGA7, SYTL2, CWC15, EXOC2, PSMD4, ZAP70, CEP68, TMEM230, RAB11B, CSNK2A1, G6PD, SLC35B4, PTGR2, TMEM167A, SAR1A, HMGCL, VPS11, CTSB, SSR1, GLB1, TMED9, IL6R, DDX56, PRKAA1, RPL18A, MRPS35, FOXC1, RPL22, URAD, OPTN, PABPC1, NFU1, IL7, FBL, TMED10, IMPDH2, FICD, TMC6, GNPNAT1, PSAP

Column: 41598_2020_74625_MOESM3_ESM.xlsx-Supp_Table_2-Unnamed_43
Caption: Supplementary Tables
Genes (36): HOXD3, MRRF, CUL2, PGAM1, GOLGA7, SCCPDH, PSMD9, G6PD, GGH, EXOC7, VPS11, TMED9, RAB2A, PRKAG2, SCP2, SSR2, VTI1B, RPL9, TMED10, GPX1, RPL22, SNUPN, FOXC1, FBLN5, PDCD10, NOP53, DEGS1, TMEM167A, ITPKC, CTSB, CYP1B1, IL7, TOMM5, IMPACT, PSMB7, CES1

Column: 41598_2020_74625_MOESM3_ESM.xlsx-Supp_Table_2-Unnamed_44
Caption: Supplementary Tables
Genes (39): TPR, GOLGA7, SEC13, GSTM1, GPX1, G6PD, PFDN1, TMEM230, CUL2, CFL2, DENND3, PNP, LYPLA1, IGF2, TMED9, GTPBP1, GSTK1, SCD, RPS11, PSMB7, NOP53, PIH1D1, RPL14, RMND5B, GNPNAT1, CWC15, TMEM167A, MRPL23, IMPACT, IMPDH2, PSMC3, DCAF11, MYLK, PDCD5, FABP3, SRP14, FOXC1, VTI1B, SYTL2

Column: 41598_2020_74625_MOESM3_ESM.xlsx-Supp_Table_2-Unnamed_45
Caption: Supplementary Tables
Genes (37): VPS11, TRAPPC6B, SAR1A, CWC15, RPL18A, IQGAP3, TMED10, MAPK3, ILF3, FUNDC1, PSMC3, GOLGA7, GGH, GTPBP1, RPL14, UBE2D1, RPL9, NARS1, PRDX1, GSTM1, PFN2, FABP6, IMPDH2, CHPT1, SNUPN, GSTK1, RAB11B, DCUN1D5, TMEM167A, CYP1B1, GNPNAT1, SRP72, DESI1, HBP1, SCP2, TOMM5, PLS3

Column: 41598_2020_74625_MOESM3_ESM.xlsx-Supp_Table_2-Unnamed_46
Caption: Supplementary Tables
Genes (36): PRDX3, SLC25A12, IMPDH2, GPX1, SRSF7, UBE2D1, NOP53, PSMD4, HBP1, RPL22, SQSTM1, CIB1, CYP1B1, VTI1B, SCP2, POP4, TMED9, TPR, HAGH, GSTM1, DHTKD1, RAB2A, MAPK3, MDH1, VPS11, RPL18A, PIH1D1, TOMM5, GLB1, RPS11, NGLY1, IQGAP3, DDX10, DCAF11, PHETA1, HMGCL

Column: 41598_2020_74625_MOESM3_ESM.xlsx-Supp_Table_2-Unnamed_47
Caption: Supplementary Tables
Genes (38): HAGH, HMGCL, SRP14, RPL9, DCUN1D5, SEC13, CINP, VPS28, HBP1, TXN2, GOLGA7, TRAPPC6B, RSL24D1, PSMD9, PRDX1, PLS3, GSTK1, MAPK3, TMEM167A, PRKAA1, VPS11, MGST2, FBL, ALG9, IGF2, DDX5, RAC1, GRHPR, TPR, KIN, GSTM1, UBE2D1, RPL22, SSR1, HOXD3, GNL2, DCAF11, OSTC

Column: 41598_2020_74625_MOESM3_ESM.xlsx-Supp_Table_2-Unnamed_48
Caption: Supplementary Tables
Genes (38): GSTM1, RAP1B, LSM10, SSR2, PABPC1, RPS11, VTI1B, UEVLD, GRHPR, DUSP7, DCUN1D5, RMND5B, HMGCL, GSTK1, UBE2D1, GPX1, PRKAG2, DDX10, VPS28, SCD, SNUPN, HOXD3, MSN, CNEP1R1, IMMP1L, NARS1, HBP1, UBE2B, DDX56, PSMD4, SRP72, FBLN5, IGF2, PRDX3, RPL9, MGST2, TOMM5, GTPBP1

Column: 41598_2020_74625_MOESM3_ESM.xlsx-Supp_Table_2-Unnamed_49
Caption: Supplementary Tables
Genes (36): IGF2, NDUFA1, MX2, URAD, DDX10, ILF3, DDX5, SAR1A, MAFB, HBP1, TPR, PCMT1, IMPDH2, RPS11, RPL14, MSN, CNN2, SQSTM1, PRKAA1, GSTK1, VPS37A, XPO1, PSMB7, DEGS1, UEVLD, EEF1A1, HAGH, SRSF7, PSMD9, HMGCL, GSTM1, VPS11, HOXD3, FOXC1, UBE2D1, SYTL2

Column: 41598_2020_74625_MOESM3_ESM.xlsx-Supp_Table_2-Unnamed_50
Caption: Supplementary Tables
Genes (34): ILF3, VTI1B, MX2, GTPBP1, HBP1, SSR1, PRKAG2, PHPT1, RPL18A, IMPDH2, UBE2D1, HOXD3, MAPK3, COG2, DENND3, NME1, SCP2, VPS11, HSD17B8, CNOT9, TMED10, FTH1, NAT1, PSMC3, DDX5, GSTM1, HMGCL, DDX56, VPS28, NECTIN2, YWHAE, SRP14, EEF2, SCCPDH

Column: 41598_2020_74625_MOESM3_ESM.xlsx-Supp_Table_2-Unnamed_51
Caption: Supplementary Tables
Genes (35): HAGH, SEC13, VPS28, DDX56, NME1, PSMD4, HSD17B8, RAB2A, PRDX3, DHTKD1, HOXD3, RAC1, IMPDH2, UEVLD, TMED9, SCP2, MCRS1, DEGS1, FTL, HMGCL, OLA1, GTPBP1, COL1A1, SSR2, ZNF593, VPS37A, SRP72, XPO1, SCRN3, PSAP, DESI1, KIN, RPL22, MICU2, HSD3B2

Column: 41598_2020_74625_MOESM3_ESM.xlsx-Supp_Table_2-Unnamed_52
Caption: Supplementary Tables
Genes (36): HSD17B8, MX2, RAC1, EIF1AD, PRKAA1, RPL9, HBP1, ALG9, VPS37A, OPTN, IMMP1L, ILF3, KIN, TMEM167A, SUMO1, RCL1, SNUPN, DHTKD1, MDH1, PSMC3, YWHAE, SRSF7, LSM10, HOXD3, PFKFB4, SQSTM1, VPS11, DENND3, DEGS1, PSMD9, HSD3B2, GGH, HAGH, SEC13, COMMD2, VTI1B

Column: 41598_2020_74625_MOESM3_ESM.xlsx-Supp_Table_2-Unnamed_53
Caption: Supplementary Tables
Genes (35): PGAM1, MED22, PRKAG2, SQSTM1, HSD17B8, GLB1, SYTL2, DESI1, ELP5, SSR1, DUSP7, XPO1, IMPACT, RPS11, RSL24D1, TOMM5, PTBP1, DENND3, SUPV3L1, ILF3, VPS28, VTI1B, HSD3B2, RPL14, ZNF593, RMND5B, IMPA1, LSM10, NIPAL2, SERPINB1, PDCD10, HMGCL, ALG9, MAFB, COMMD3

Column: 41598_2020_74625_MOESM3_ESM.xlsx-Supp_Table_2-Unnamed_54
Caption: Supplementary Tables
Genes (33): TMED10, PDCD5, TPR, IGF2, HOXD3, SSR2, PTTG1IP, PSMB7, PNP, NME1, CNOT9, SRP14, VPS37A, IMPDH2, SQSTM1, TXN2, DESI1, XPO1, IMPA1, DHTKD1, DUSP7, YWHAE, COPB1, MAFB, MAPK3, RTF1, RSL24D1, EEF1A1, MED6, NOP53, HSD3B2, RPL14, ELP6

Column: 41598_2020_74625_MOESM3_ESM.xlsx-Supp_Table_2-Unnamed_55
Caption: Supplementary Tables
Genes (33): IQGAP3, EEF1A1, UBE2B, PSMC3, UBE2D1, TMED9, VTI1B, RAC1, ENTPD8, ILF3, KIN, PRKAA1, OLA1, DHRS1, YWHAE, IGF2, SRP14, SAP30, RPL18A, ZNF593, SUMO1, EEF2, MCRS1, SCP2, POLR2F, ALG9, COPS7A, MRPL1, SAR1A, MAPK3, GOLGA7, IMPDH2, SRP72

Column: 41598_2020_74625_MOESM3_ESM.xlsx-Supp_Table_2-Unnamed_56
Caption: Supplementary Tables
Genes (33): UBE2D1, IMMP1L, SAR1A, XPO1, UEVLD, PSMD4, IMPDH2, LLPH, MCRS1, RAP1B, ITPKC, PRKAG2, TMEM167A, GPX1, DUSP7, STON1, OPTN, DHTKD1, SYTL2, MTERF3, POSTN, ILF3, IMPA1, EEF2, SRSF7, LSM10, MDH1, COQ10B, SQSTM1, ESD, RPL22, ZNF593, SBDS

Column: 41598_2020_74625_MOESM3_ESM.xlsx-Supp_Table_2-Unnamed_57
Caption: Supplementary Tables
Genes (31): ALG9, CNOT9, YWHAE, KIN, SBDS, EIF1AD, EEF1A1, IMPDH2, PRPSAP1, MAFB, IMMP1L, MTO1, UBR5, TMED10, TOMM5, COX15, PRDX1, SEC13, PSMD9, MED22, RPL9, EXOSC8, VPS11, SSR1, SUPV3L1, GSTK1, PRDX3, SYTL2, MALSU1, MDH1, PCTP

Column: 41598_2020_74625_MOESM3_ESM.xlsx-Supp_Table_2-Unnamed_58
Caption: Supplementary Tables
Genes (32): FA2H, IQGAP3, MAPK3, EEF2, PRDX3, PGAM1, LSM10, TMED9, ELP5, ZNF593, MED6, ITPKC, TPR, SSR2, PRKAA1, HMGCL, RPS11, TXN2, VPS28, SCP2, DUSP7, PDCD10, MYBL1, URAD, RAB11B, MED22, TMC6, IMPDH2, PTGES, COX16, EIF1AD, RRAS

Column: 41598_2020_74625_MOESM3_ESM.xlsx-Supp_Table_2-Unnamed_59
Caption: Supplementary Tables
Genes (30): LYPLA1, ELP6, SEC13, RTF1, MRPL1, MAFB, UBE2B, USP10, PRKAA1, MCRS1, PTGR2, CREB3L3, PNP, NARS1, ABRAXAS1, EEF1A1, PSAP, RAB2A, PGAM1, CNOT9, TMED10, SUMO1, UBE2D1, SNUPN, IGF2, VPS37A, MED6, KIN, TMEM167A, ELP5

Column: 41598_2020_74625_MOESM3_ESM.xlsx-Supp_Table_2-Unnamed_60
Caption: Supplementary Tables
Genes (29): FBL, ELP6, MAPK3, CSNK2A1, TMED9, UEVLD, MTERF3, LSM10, USP19, NDUFA1, REXO2, PSMC3, SCP2, TMEM230, EIF1AD, SYTL2, VTI1B, SERPINB1, RAC1, SQSTM1, MED6, IL6R, PSAP, ENTPD8, MRPL1, MED22, EEF2, PIH1D1, UBE2D1

Column: 41598_2020_74625_MOESM3_ESM.xlsx-Supp_Table_2-Unnamed_61
Caption: Supplementary Tables
Genes (28): CTSB, SRSF12, TMED10, TOMM5, FBXL6, MRPL1, RMND5B, VPS11, MED6, SETD7, ENTPD8, MTO1, ELP5, XPO1, SCD, SQSTM1, MCRS1, VPS28, NELFE, UBR5, MAFB, PTBP1, EPHX1, PNP, MTERF3, PSMB7, IMMP1L, TMEM230

Column: 41598_2020_74625_MOESM3_ESM.xlsx-Supp_Table_2-Unnamed_62
Caption: Supplementary Tables
Genes (31): ESD, RNGTT, PTGES, NFYC, URAD, EIF1AD, RAB11B, VPS37A, VPS28, CUL2, TPR, SMYD2, THG1L, SUPV3L1, MAPK3, EXOSC8, MGST2, FICD, PSMC3, MYBL1, SQSTM1, IMPDH2, MDH1, PSAP, TMED9, TRAPPC6B, YWHAE, MRPL33, ELP6, MTO1, SCP2

Column: 41598_2020_74625_MOESM3_ESM.xlsx-Supp_Table_2-Unnamed_63
Caption: Supplementary Tables
Genes (32): TRAPPC6B, VPS37A, SUMO1, RAC1, NME1, TXN2, MGST2, EXOSC8, TMEM167A, USP10, FA2H, MYBL1, THUMPD1, MRPL1, CWC15, RPL14, NARS1, MED22, MRPS10, PSMB7, MCRS1, VPS11, ELP5, ENTPD8, ZNF593, SLC25A12, SQSTM1, RAB11B, ZC3H12A, FOXC1, PTTG1IP, MAPK3

Column: 41598_2020_74625_MOESM3_ESM.xlsx-Supp_Table_2-Unnamed_64
Caption: Supplementary Tables
Genes (28): RAB11B, VPS28, RAP1B, CYP1B1, UBE2B, TKT, RPL18A, MRPS35, TOMM5, EPHX1, MRPL33, SS18, VTI1B, MED6, FA2H, NDUFA1, TLR3, MDH1, MICU2, TMED10, ELP6, PSMC3, MKRN2, USP19, FABP3, G6PD, NARS1, OLA1

Column: 41598_2020_74625_MOESM3_ESM.xlsx-Supp_Table_2-Unnamed_65
Caption: Supplementary Tables
Genes (28): MGST2, VPS11, STAG2, RPL22, PTTG1IP, TMED10, FABP6, TXN2, GGH, FABP3, OSGEPL1, NELFE, CNOT9, NDUFA1, MED22, MRPL1, VPS37A, RAB2A, TMOD1, MRRF, UBE2D1, DAB2, XPO1, MSN, TPR, ENTPD8, ESD, MRPS10
